Paper: PMC3525073
Gene lists read by software from the paper's tables and supplementary files (Rummagene). Names were converted to human gene symbols, whatever the organism studied; row order is not kept.

Column: 1479-7364-1-2-111.nxml--Gene_locus
Caption: Current pharmacogenetic knowledge is summarised in Table **2**  Summary of lipid-related pharmacogenetic studies by lociABCA1ACEAPOA4APOBAPOEAT2R1B1ARCD14CETPCYP2D6ESR1Factor XIIFGALIPCIL-6LDLRLPLMMP3PON1PPARAPPARGTNFA
Genes (21): ABCA1 ACE ADRB1 AGTR1 APOA4 APOB APOE CD14 CETP CYP2D6 ESR1 FGA IL6 LDLR LIPC LPL MMP3 PON1 PPARA PPARG TNF
